Paper: PMC10873326
Gene lists read by software from the paper's tables and supplementary files (Rummagene). Names were converted to human gene symbols, whatever the organism studied; row order is not kept.

Column: 41598_2024_54352_MOESM1_ESM.xlsx-Sheet10-Unnamed_1
Genes (124): ABCB1, ABCB11, ABCC2, ABCC3, ABCC4, ABCG2, ACHE, ADCY10, ADRA2A, ADRA2B, ADRA2C, AOX1, AR, ATP12A, BCHE, CA1, CA12, CA14, CA2, CA3, CA4, CA5A, CA5B, CA6, CA7, CA9, CACNA1C, CASP2, CHRM1, CHRM2, CHRM3, CHRM4, CRYAB, CTSL, CYP17A1, CYP19A1, CYP1A1, CYP1B1, CYP2B6, CYP2C9, CYP2D6, CYP3A4, CYP51A1, DHCR24, DRD1, DRD2, EBP, ESR1, ESR2, ESRRA, F2, F3, FABP2, FGFR1, G6PD, GPBAR1, GPER1, GRM4, GRM6, GRM7, HMGCR, HSD11B1, HSD11B2, HSD17B1, HSD17B3, HTR1A, HTR2A, HTR2B, HTR2C, ITGA4, LTB4R, LTB4R2, MAOA, MAOB, MBOAT4, MPI, NPC1L1, NR1H2, NR1H3, NR1H4, NR1I2, NR1I3, NR3C1, NR3C2, OSBP2, P2RX3, PDK1, PDK2, PDK3, PDK4, PGD, PGR, PKM, POLA1, POLB, PRPS1, PRPSAP2, PTPN11, RORC, SERPINA6, SHBG, SIGMAR1, SLC22A1, SLC22A2, SLC22A3, SLC22A6, SLC47A1, SLC47A2, SLCO1B1, SLCO1B3, SOAT1, SRD5A1, SRD5A2, SREBF2, STS, SULT1A1, TOP2A, UBE2N, UGT1A1, UGT1A6, UGT2B10, VDR, YWHAG, YWHAZ
